Paper: PMC10203204
Gene lists read by software from the paper's tables and supplementary files (Rummagene). Names were converted to human gene symbols, whatever the organism studied; row order is not kept.

Column: fnut-10-1162992.nxml--Gene
Caption: (cDNA) using the iScript cDNA synthesis kit (Bio-Rad, CA, United States). The custom-designed primers (**Table 1**)  Primer sequences used in real-time PCR quantification of mRNACHOPBipATF6IL-βIL-6TNF-aFASSREBP1cSCD1C/EBP
Genes (6): ATF6 DDIT3 FAS IL6 SCD TNF
